Paper: PMC5376576
Source: Rummagene, which extracts columns of genes from supplementary tables. Genes are given as human symbols even where the study used another organism, and not in the table's order.

Column: Table5.XLSX-sheet1-Unnamed_6; fpls-08-00463.nxml--TF_familyc
Caption: transcripts identified target genes of all differentially expressed known miRNAs (Table 3; Supplementary Table **S5**)  Click here for additional data file
Genes (6): SPINK1, CDKN2A, GHRH, MYB, NFYA, GTF3A
